Source: Rummagene, which extracts columns of genes from supplementary tables. Genes are given as human symbols even where the study used another organism, and not in the table's order.

Genes (8): IL6 JUN MLXIPL MYC MYCN OSM STAT3 TNF
Column: biomedicines-11-00161.nxml--Upstream_Regulator
Caption: the analysis based on IPA p values of overlap and Z-scores are shown in **Table 4**  Upstream regulators predicted by IPAMYCNIL6MLXIPLSTAT3MYCTCRJUNOSMTNF

Paper: PMC9855332
